Source: Rummagene, which extracts columns of genes from supplementary tables. Genes are given as human symbols even where the study used another organism, and not in the table's order.

Genes (85): ACTB, ACTG1, ACTN1, ACTN4, AKT1, AKT2, ALPL, ATG7, AZU1, BST1, CAT, CD93, CEACAM3, CLEC6A, CPPED1, CREB5, CRISPLD2, CSF3, CSF3R, CTSG, CXCL8, CXCR1, CXCR2, CYBB, CYP4F3, DEFA3, DNASE1, DYSF, ELANE, ENO1, ENTPD4, F3, FCAR, FCGR3B, FPR1, FPR2, G0S2, HMGB1, HPSE, IL17A, IL1B, IL6, IRAK4, ITGAM, ITGB2, KCNJ15, KCNN3, KRT10, LCP1, LILRB2, LTF, LYZ, MAPK1, MAPK3, MGAM, MME, MMP9, MNDA, MPO, MTOR, MYH9, PADI4, PDE4B, PIK3CA, PRTN3, PTAFR, RIPK1, RIPK3, S100A12, S100A8, S100A9, SELP, SELPLG, SIGLEC14, SIGLEC5, SLC22A4, SLC25A37, TECPR2, TKT, TLR2, TLR4, TLR7, TLR8, TNF, TNFRSF10C
Column: 10238_2024_1378_MOESM4_ESM.xlsx-Sheet1-HGNC_symbol

Genes (84): ACTB, ACTG1, ACTN1, ACTN4, AKT1, AKT2, ALPL, ATG7, AZU1, BST1, CAT, CD93, CEACAM3, CLEC6A, CPPED1, CREB5, CRISPLD2, CSF3, CSF3R, CTSG, CXCL8, CXCR1, CXCR2, CYBB, CYP4F3, DEFA3, DYSF, ELANE, ENO1, ENTPD4, F3, FCAR, FCGR3B, FPR1, FPR2, G0S2, H2BC4, HMGB1, HPSE, IL17A, IL1B, IL6, IRAK4, ITGAM, ITGB2, KCNJ15, KCNN3, KRT10, LCP1, LILRB2, LTF, LYZ, MAPK1, MAPK3, MGAM, MME, MMP9, MNDA, MPO, MTOR, MYH9, PADI4, PDE4B, PIK3CA, PRTN3, PTAFR, RIPK1, RIPK3, S100A12, S100A8, S100A9, SELP, SELPLG, SIGLEC14, SLC22A4, SLC25A37, TECPR2, TKT, TLR2, TLR4, TLR7, TLR8, TNF, TNFRSF10C
Column: 10238_2024_1378_MOESM4_ESM.xlsx-Sheet1-Ensembl

Paper: PMC11127854
